Paper: PMC9254730
Gene lists read by software from the paper's tables and supplementary files (Rummagene). Names were converted to human gene symbols, whatever the organism studied; row order is not kept.

Column: Table_4.xlsx-transitionalB_v_allB-Unnamed_0
Caption: adjusted p-value <0.05. All genes differentially expressed meeting log-fold change >1 are displayed in **Supplementary Table 4**  Click here for additional data file
Genes (110): AAK1, ADAM28, ADARB1, AEBP1, AIM2, ARHGAP24, ARMH1, BACE2, BAZ2B, BCL2A1, BCL7A, BEX2, CACNA1A, CCDC191, CCL4, CCSER1, CD27, CD38, CD72, CD9, CD99, CDC42EP3, CDK6, CHML, CMPK2, COBLL1, CRIP1, CTSH, DDX60, DUSP5, ENTPD1, EPSTI1, FCRL3, FKBP5, GADD45B, GDF11, GLUL, GNG3, GPR183, H1-10, H1-2, H2AC6, HCK, HECTD4, HERC5, HERC6, HMCES, HOPX, HRK, HS3ST1, IFI44, IFI44L, IFI6, IFIT1, IFIT3, IL10RA, ITGB1, ITM2C, JUP, LGALS9, LIMS2, MACROD2, MDFIC, MID1IP1, MILR1, MSI2, MX1, MYO1C, MZB1, NEIL1, NUDT4, PARP9, PCDH9, PIP5K1B, PLD4, PMEPA1, PPP1R14A, PTPRJ, RGS10, RIC3, RILPL2, RIMKLB, RRBP1, RSAD2, S100A10, SAMHD1, SCIMP, SCML4, SELENOM, SERPINB6, SIMC1, SLFN5, SOX4, STAG3, STAT1, STMN1, TCL1A, TLE3, TNFRSF13B, TNFRSF18, TRIB2, TUBB6, USP18, VOPP1, WEE1, XAF1, YPEL1, ZBTB38, ZDHHC23, ZNF608

Column: Table_4.xlsx-IFNhiB_v_allB-Unnamed_0
Caption: adjusted p-value <0.05. All genes differentially expressed meeting log-fold change >1 are displayed in **Supplementary Table 4**  Click here for additional data file
Genes (105): ACP5, ACTG1, AHNAK, AIM2, ALKBH7, ANXA2, ATP1B3, BACE2, BCL2A1, BZW2, CBFA2T3, CCSER1, CD1C, CD27, CD82, CD86, CDC42EP3, CMPK2, COTL1, CRIP1, CSGALNACT1, CTSH, DAAM1, DDIT4, DDX60, DDX60L, DUS2, DUSP2, DYNLL1, EEF2, EIF2AK2, EIF3L, EPSTI1, FABP5, FKBP5, FLNA, GAPDH, GPR183, GRAP, HELZ2, HERC5, HERC6, HOPX, ID3, IFI44, IFI44L, IFI6, IFIT1, IFIT3, IFITM1, IRF7, ISG15, ITGB1, ITM2C, LDHB, MAP4K1, MARCKS, MDFIC, METTL8, MX1, MX2, NCOA7, NLRC5, NME1, NR4A2, OAS3, ODC1, PLP2, PLSCR1, PMVK, PPP1R14A, PPP1R14B, PRDX3, PTPN1, PTPN18, PTRHD1, RGS10, RILPL2, RPL4, RSAD2, S100A10, SAMD9L, SCIMP, SIGLEC10, SIT1, SLFN5, STAG3, STAT1, TATDN1, TBC1D9, TFEB, TKT, TLE3, TLR10, TMEM238, TNFRSF13B, TOR3A, TUBA4A, TXN, U2AF1L4, USP18, VOPP1, XAF1, YWHAH, ZBTB38

Column: Table_2.xls-V1_V4_dge-GENE
Caption: between TN-JDM baseline and 6 months visits and between TN-JDM and I-JDM groups ( **Supplementary Table 2**)  Click here for additional data file
Genes (602): A1BG, ABHD17A, ACTG1, ACTR1A, ACYP2, ADAR, ADISSP, ADPRS, AGPAT2, AHCY, AIM2, AKR7A2, ALDH1A1, ALOX5AP, ANKRD28, ANKZF1, ANXA1, ANXA4, ANXA6, APEX1, APH1B, APOBEC3A, APOBEC3B, APOL6, AQR, ARAP1, AREG, ARHGEF3, ARL4A, ARL5B, ARRDC3, ATF5, ATG2A, ATG4C, ATOX1, ATP13A1, ATP23, ATP5PO, B3GNT7, BAK1, BBC3, BCL2A1, BICD2, BIRC2, BLVRA, BOK, BST2, BTG1, BTG2, BTN3A2, C1orf162, C2, CACNA2D3, CACNA2D4, CAPG, CARD6, CASP5, CBR1, CCDC191, CCDC90B, CCL3, CCL3L1, CCL4, CCL4L2, CCNG1, CCNQ, CCR1, CCSER1, CD163, CD1C, CD226, CD2AP, CD300E, CD38, CD40, CD69, CD7, CD79B, CD84, CD9, CDC14A, CDC42EP2, CDKN1A, CEMIP2, CH25H, CHI3L2, CHKA, CHMP5, CHST12, CHST13, CIAPIN1, CIMAP1B, CKS2, CLEC10A, CLEC4E, CLN8, CLU, CMC1, CMKLR1, CMPK2, CMSS1, CMTM3, CNFN, CNP, COPE, COX5A, COX6C, CPM, CRIP1, CRIP2, CRYL1, CSNK1G3, CSRNP1, CTDSPL, CTSL, CTSW, CUL1, CXCL16, CXCR4, CXXC1, CYP1B1, CYP27A1, CYSTM1, DAB2, DDB2, DDIT4, DDX17, DDX3Y, DDX60, DDX60L, DECR1, DENND6B, DHX58, DNAJB9, DOCK10, DPEP2, DRC8, DSEL, DTD1, DTX3L, DTYMK, DUSP1, DUSP2, DUSP22, DUSP5, DUSP6, DYSF, EAPP, EEF1A1, EEF1B2, EEF2, EGR1, EIF1AX, EIF1AY, EIF2AK2, EIF2S3, EIF3E, EIF3F, EIF3K, EIF3L, EIF4A1, EIF4B, EIF4G3, ELAVL1, EMC2, EPHB2, EPSTI1, EREG, ETV7, EXOSC5, EYA3, FAM53B, FBL, FBLN5, FBXO32, FCAR, FCGR3A, FCHO2, FCRL5, FFAR2, FHIP1B, FKBP5, FOLR2, FOLR3, FOS, FOSB, FRMD4B, FUCA1, FUT4, FUT7, FXN, FZD1, GADD45A, GALM, GALNT3, GBP1, GBP3, GBP4, GBP5, GCNT1, GIMAP1, GLRX, GLUL, GMPR, GNA12, GNB4, GNPTAB, GOLGA8B, GPATCH11, GPN1, GPR183, GRHPR, GRN, GTF3C1, GZMB, GZMH, H1-0, H2AX, HBEGF, HCK, HDAC9, HELZ2, HERC5, HERC6, HERPUD1, HES4, HEXIM1, HMCES, HMGB1, HMGN1, HNRNPAB, HOPX, HPCAL1, HSBP1, HSH2D, HSP90AA1, HSPA8, ICAM4, IDH3A, IER2, IER3, IER5, IER5L, IFI16, IFI27, IFI35, IFI44, IFI44L, IFI6, IFIH1, IFIT1, IFIT2, IFIT3, IFIT5, IFITM1, IFITM2, IFITM3, IFRD1, IGSF6, IL13RA1, IL18, IL1B, IL1R2, IL1RN, IL32, IL4I1, IMPDH2, ING3, IPO5, IRF7, IRF9, IRS2, ISG15, ISG20, ITGAE, ITGB7, ITM2A, ITM2C, JAK2, JUN, JUNB, JUP, KAT2A, KIAA1958, KIF22, KLF4, KLF7, KLF9, KLHDC7B, KLRB1, KLRC2, KRT10, LAG3, LAP3, LDHB, LDLR, LGALS1, LGALS2, LGALS3BP, LGALS9, LGMN, LILRB4, LIMD1, LMNA, LMNB1, LRRC75A, LTA4H, LY6E, LYSMD2, MACROD2, MAF1, MAFF, MAGED2, MAP3K7CL, MARCKS, MARVELD1, MATK, MAZ, MCL1, MED17, MGLL, MIF, MLKL, MMGT1, MORC2, MOV10, MPST, MPZL1, MS4A4A, MSI2, MSR1, MT2A, MTLN, MTRF1L, MTSS1, MX1, MX2, MYOM2, MZT2B, N4BP1, NAGK, NANS, NAP1L1, NAPA, NCOA7, NDUFS8, NEIL1, NEXN, NFIL3, NFKBIA, NFKBID, NFKBIZ, NFYB, NIBAN1, NKTR, NLRC5, NLRP3, NMI, NOA1, NR4A2, NT5C3A, NT5DC1, NUDT19, OAS1, OAS2, OAS3, OASL, P2RY13, P4HA1, PABPC1, PABPC4, PALLD, PARP10, PARP12, PARP14, PARP8, PARP9, PATL2, PCCB, PDAP1, PDE4B, PDIA4, PELI1, PER1, PFKP, PHACTR2, PHC2, PHF11, PHPT1, PID1, PIK3IP1, PIM1, PIM3, PLAAT3, PLAC8, PLD4, PLEKHG2, PLPBP, PLSCR1, PMEPA1, PML, PNPT1, PPA1, PPM1K, PPM1N, PPP1R14A, PPP1R21, PRF1, PRMT9, PSMA2, PSMA7, PSMB7, PSMC2, PTAFR, PTGER2, PTGER4, PTGIR, R3HDM4, RAB11FIP4, RAB4A, RABGAP1L, RAE1, RASA4, RCBTB2, RELCH, REPIN1, REXO4, RFLNB, RGS10, RGS2, RHOC, RIC3, RIGI, RIN2, RIPK2, RNASE2, RNASE6, RNF141, RNF144B, RNF19B, RNF213, RORA, RPL10A, RPL17, RPL21, RPL23, RPL3, RPL35, RPL4, RPL5, RPL6, RPL7, RPLP0, RPS14, RPS21, RPS27A, RPS27L, RPS3, RPS3A, RPS4X, RPS4Y1, RPS6, RPS8, RPSA, RSAD2, RTCB, RTP4, RUBCN, RUNX2, SAE1, SAMD4A, SAMD9, SAMD9L, SAMHD1, SAP30, SDHAF3, SELL, SERPINB9, SERPING1, SERTAD1, SERTAD3, SFXN5, SGK1, SHFL, SHISA5, SIGLEC1, SIKE1, SKAP1, SLAMF7, SLC25A5, SLC25A6, SLC27A3, SLC40A1, SLC44A2, SLC5A3, SLFN13, SLFN5, SMAGP, SMC6, SMCHD1, SNRPN, SOCS1, SOD2, SORL1, SOX4, SP100, SP110, SP140, SPATA6, SPATS2L, SPINT2, SPTLC2, SRSF4, SSBP4, ST3GAL5, ST8SIA4, STAG3, STAT1, STAT2, STOM, STRAP, STX17, STXBP2, SULF2, SULT1A1, TAF8, TAMALIN, TAP1, TAP2, TCN2, TENT5A, TENT5C, TESC, TFEC, TGIF1, THBS1, THEMIS, TIAM1, TIMM9, TIPARP, TLR1, TMA7, TMEM106A, TMEM123, TMEM176A, TMEM176B, TMEM218, TMEM268, TNF, TNFAIP3, TNFRSF18, TNFSF10, TNFSF13B, TNFSF8, TNNT1, TOB1, TOR1B, TPPP3, TRAFD1, TRANK1, TRIM22, TRIM25, TRIM38, TRIM5, TSC22D3, TSPAN4, TSPYL2, TTC3, TUBA1A, TUBB4B, TXK, TYMP, UBAC1, UBE2L6, UCP2, UFL1, UPK3A, USP18, UTY, UVRAG, UXT, VSTM1, WDFY1, WDR54, WDR83OS, XAF1, XBP1, XCL1, YBEY, YBX3, YPEL1, ZBP1, ZBTB1, ZBTB10, ZBTB16, ZCCHC2, ZFP36, ZFX, ZFY, ZNF331, ZNF91, ZNFX1

Column: Table_2.xls-V1_I-JDM_dge-GENE
Caption: between TN-JDM baseline and 6 months visits and between TN-JDM and I-JDM groups ( **Supplementary Table 2**)  Click here for additional data file
Genes (689): A1BG, ABCC3, ABHD2, ACOT8, ACP2, ACTG1, ADAM15, ADAR, ADD1, ADGRE1, ADRB2, AGPAT2, AHNAK, AIM2, AK2, ALDH1A1, ALOX5AP, ANAPC15, ANKRD28, ANXA1, ANXA2, ANXA2R, ANXA4, APOBEC3A, APOBEC3H, APOL6, AREG, ARHGAP17, ARHGEF3, ARID5A, ARL4C, ARL5B, ARRDC3, ASCL2, ATF3, ATF5, ATG2A, ATOX1, ATP13A1, ATP1B1, ATP2B1, ATP5F1A, ATXN1, AZI2, B3GNT2, BAIAP2, BAK1, BARD1, BATF3, BBC3, BCL2A1, BHLHE40, BLVRA, BLZF1, BNIP3L, BST2, BTG2, BTN3A1, BTN3A3, C12orf75, C1GALT1, C1QA, C2, C3AR1, C4orf33, CACNA2D3, CACNA2D4, CALR, CAPG, CARD11, CARD6, CASP5, CASP8AP2, CBR1, CCAR2, CCDC146, CCDC167, CCDC28B, CCDC71L, CCL3, CCL3L1, CCL4, CCL4L2, CCNG1, CCR1, CCR6, CCSER1, CD1E, CD226, CD2AP, CD300A, CD300E, CD320, CD38, CD40, CD5, CD63, CD69, CD7, CD74, CD79B, CD83, CD84, CD9, CDA, CDC42EP2, CDKN1A, CEACAM4, CENPK, CEP85L, CES1, CFD, CGAS, CHI3L2, CHLSN, CHMP5, CHST12, CHST2, CIMAP1B, CISD1, CISD3, CISH, CKS2, CLU, CMC1, CMIP, CMKLR1, CMPK2, CMTR1, CNP, COA6, COL6A2, COL9A3, CPEB4, CREG1, CRELD2, CRIP1, CSRNP1, CTDSPL, CTSA, CTSB, CTSL, CUL1, CX3CR1, CXCL16, CXCL2, CXCL8, CXCR3, CXCR4, CXXC5, CYBRD1, CYP1B1, CYP27A1, CYSTM1, DALRD3, DCP1A, DDAH2, DDB2, DDIT4, DDRGK1, DDX27, DDX3Y, DDX60, DDX60L, DENND3, DHX58, DNASE2, DNMT1, DNTTIP1, DPEP2, DRAP1, DTX3L, DUSP1, DUSP2, DUSP6, DYNLT1, DYSF, EEF1A1, EEF1B2, EEF2, EGR1, EIF1, EIF1AY, EIF2AK2, EIF2D, EIF3E, EIF3F, EIF3L, EIF4B, EPB41, EPHB2, EPSTI1, ERAP2, EREG, ESYT1, ETHE1, ETV7, EXOSC9, FAABTP, FABP5, FAHD1, FAM53B, FAM8A1, FASLG, FASTK, FBXO6, FCGR1A, FCGR2B, FCGR3A, FCN1, FCRL3, FES, FFAR2, FGR, FMNL2, FNDC3B, FOLR2, FOLR3, FOS, FOSB, FPR1, FPR2, FUCA1, FUOM, FUT7, G0S2, GADD45B, GAK, GALM, GAS6, GBP1, GBP3, GBP4, GBP5, GCH1, GCNT1, GGCT, GIMAP4, GIMAP6, GLIPR2, GLMP, GLUL, GM2A, GMPR, GNG2, GNGT2, GNLY, GOLGA4, GOLM1, GPN3, GPR183, GPR65, GRAMD1A, GRN, GSN, GTPBP1, GZMA, GZMH, GZMK, H1-0, H1-2, H2AC6, HAVCR2, HBEGF, HEG1, HELZ2, HERC5, HERC6, HES4, HEXA, HEXB, HOPX, HP, HPGD, HPSE, HSBP1, HSH2D, HSPBP1, HSPD1, ICAM4, ICE2, ID1, ID2, IDH3A, IER2, IER3, IER5L, IFI16, IFI27, IFI35, IFI44, IFI44L, IFI6, IFIH1, IFIT1, IFIT2, IFIT3, IFIT5, IFITM1, IFITM2, IFITM3, IFRD1, IL15, IL18, IL1B, IL1RN, IL2RG, IL32, IL4I1, IL6ST, IL7R, IMPDH2, INPP4A, IPO5, IRF1, IRF2BP2, IRF7, IRF9, IRS2, ISCA1, ISG15, ISG20, ITGA4, ITGAE, ITGB1, ITGB7, JAK2, JAML, JUN, JUNB, JUP, KCNG1, KIAA1958, KIF19, KIF22, KIR3DL2, KLF2, KLF6, KLHDC7B, KLRB1, KLRC2, KLRD1, KLRF1, KLRG1, KRT10, LAG3, LAIR2, LAMP2, LAP3, LAT2, LDLR, LENG1, LEO1, LGALS1, LGALS2, LGALS3BP, LGALS9, LILRB4, LMNB1, LMO2, LPAR6, LRRC75A, LTA4H, LTB, LY6E, LYAR, LYZ, MAD1L1, MAP3K3, MAP3K7CL, MARCKS, MARCO, MATK, MBNL2, MDM2, MED13, MED8, MERTK, MLKL, MNDA, MRPL1, MRPL44, MRPS18C, MS4A4A, MS4A6A, MSR1, MT1X, MT2A, MX1, MX2, MXD1, MYBL1, MYD88, MYO1F, MYOM2, N4BP1, NABP1, NAGA, NAGK, NAIP, NAP1L1, NAPA, NBPF26, NCF1, NCOA7, NEXN, NFIL3, NFKBIA, NFKBID, NFKBIZ, NIBAN1, NICOL1, NINJ2, NKG7, NLRC5, NLRP3, NME4, NMI, NR4A2, NR4A3, NRAS, NRIP1, NSUN6, NT5C3A, NT5C3B, NT5DC1, NTNG2, NTPCR, NUCB2, NUP62, OAS1, OAS2, OAS3, OASL, OSM, OTUD4, P2RX4, PABPC1, PABPC4, PAF1, PARP10, PARP11, PARP12, PARP14, PARP9, PASK, PATL2, PCBD1, PDE4B, PDE4D, PDK4, PDLIM1, PER1, PFKP, PGGHG, PHACTR2, PHF11, PHF19, PIBF1, PID1, PIK3IP1, PIM1, PIM3, PLAA, PLAAT3, PLAC8, PLD3, PLEK, PLEKHG2, PLSCR1, PML, PNP, PNPT1, PPM1K, PPM1L, PPM1N, PPP1R15A, PRCC, PRKDC, PRMT2, PRMT9, PRPSAP2, PRSS57, PSMB9, PSME2, PTGDR, PTGER2, PTGER4, PTGS2, PTX3, RAB37, RAB3D, RAB4A, RABGAP1L, RABGEF1, RABIF, RAE1, RAP2C, RASA4, RGS1, RGS2, RHBDF2, RHOB, RIGI, RIN1, RIN2, RNASE2, RNASE6, RNF114, RNF126, RNF141, RNF213, ROGDI, RPL10A, RPL3, RPL4, RPL5, RPL7, RPLP0, RPS26, RPS27L, RPS3A, RPS4X, RPS4Y1, RPS8, RSAD2, RTCB, RTKN2, RTN1, RTP4, S100A12, S100A8, S100B, SAMD1, SAMD4A, SAMD9, SAMD9L, SAMHD1, SBK1, SCARB2, SCGB3A1, SELL, SERPINB9, SERPING1, SERTAD1, SETX, SGK1, SHFL, SIGLEC1, SIGLEC14, SIRAL2, SLAMF7, SLC15A3, SLC20A1, SLC25A24, SLC25A5, SLC27A1, SLC27A3, SLC38A1, SLC44A2, SLC4A7, SLC5A3, SLFN12, SLFN12L, SLFN5, SMIM19, SNRNP35, SOD2, SORL1, SP100, SP110, SP140, SPATA13, SPATA6, SPATS2L, SPHK1, SPINT2, SPTLC2, SQOR, SRC, SRGAP2, SSB, SSR2, ST8SIA4, STAC3, STAT1, STAT2, STK17A, STMN1, STOM, STX17, TAGAP, TAMALIN, TAP1, TAP2, TAPBPL, TBC1D5, TBC1D9, TCF7, TCF7L2, TCN2, TDRD7, TENT2, TENT5A, TENT5C, TESC, TFEC, TGIF1, THEMIS, TIGIT, TIMP2, TLK2, TLR1, TLR2, TM7SF3, TMEM106A, TMEM123, TMEM176A, TMEM176B, TMEM33, TMEM8B, TNF, TNFAIP3, TNFSF10, TNFSF13B, TNK2, TNNT1, TNS3, TOR1B, TP53INP1, TPPP3, TPST2, TRAFD1, TRANK1, TREM1, TRIM14, TRIM21, TRIM22, TRIM25, TRIM26, TRIM38, TRIM5, TRIM56, TRIM69, TSC22D3, TSPAN33, TSPOAP1, TSPYL2, TUBA1B, TULP4, TYMP, TYROBP, U2AF1, UBE2L6, UPK3A, USO1, USP18, UTF1, UTY, UVRAG, VAMP5, VAPA, VAV3, VEGFA, VMO1, VPS51, VRK2, WDFY1, XAF1, XBP1, XRN1, ZBP1, ZBTB1, ZC3HAV1, ZCCHC2, ZDHHC24, ZFP36, ZFY, ZFYVE28, ZMYND8, ZNF107, ZNF24, ZNF331, ZNF683, ZNF703, ZNF770, ZNF91, ZNFX1, ZNG1B

Column: Table_3.xls-CD16_inflam_nCM_v_CD16_nCM-Unnamed_0
Caption: and adjusted p-value <0.05. All genes differentially expressed meeting significance thresholds are displayed in **Supplementary Table 3**  Click here for additional data file
Genes (215): ABCC3, ADAR, ADGRE1, AIM2, ANKRD22, APOBEC3A, APOBEC3B, APOL6, ARHGAP29, ARHGEF10L, ATF3, ATF5, ATP1B1, ATP8B4, BCAT1, BHLHE40, BST2, C2, CAPG, CCL3, CCL3L1, CCL4, CCL4L2, CCR1, CCR5, CD2AP, CD300E, CD38, CDKN1A, CES1, CHMP5, CHST12, CMKLR1, CMPK2, CMTR1, CNP, CREG1, CXCL2, CXCL8, CYBRD1, DDB2, DDX3Y, DDX60, DDX60L, DHX58, DTX3L, DUSP2, EGR1, EIF1AY, EIF2AK2, EIF3L, EPSTI1, ETV7, EXOC3L1, FCGR1A, FFAR2, FUCA1, GADD45B, GBP1, GBP3, GBP4, GBP5, GCNT2, GIMAP6, GLT1D1, GM2A, GMPR, GPR183, GRN, GTPBP1, HELZ2, HERC5, HERC6, HPSE, HSH2D, ICAM1, ICAM4, IER2, IER3, IFI16, IFI27, IFI35, IFI44, IFI44L, IFI6, IFIH1, IFIT1, IFIT2, IFIT3, IFIT5, IFITM1, IFITM3, IL1B, IL1RN, IL4I1, IL6ST, IRF2BP2, IRF7, ISG15, ISG20, JUP, KIAA0040, KLHDC7B, LAP3, LGALS2, LGALS3BP, LMNB1, LY6E, LYZ, MARCKS, MARCO, MILR1, MS4A4A, MS4A6A, MSR1, MT2A, MTHFS, MX1, MX2, NAGK, NAIP, NAPA, NCF1, NEXN, NFKBIA, NFKBID, NLRP3, NMI, NT5C3A, NTNG2, OAS1, OAS2, OAS3, OASL, OLIG1, PARP12, PARP14, PARP9, PHACTR2, PLAC8, PLSCR1, PML, PNPT1, PPM1K, PPM1N, PRDM1, PTPRO, RAB37, RFLNB, RGL1, RGL4, RIGI, RIN2, RNASE2, RNASE6, RNF144B, RNF213, RPS4Y1, RSAD2, RTCB, RTP4, SAMD4A, SAMD9, SAMD9L, SCGB3A1, SELL, SERPING1, SHFL, SIGLEC1, SIRPA, SLC44A2, SLFN5, SOCS3, SP110, SPATS2L, ST8SIA4, STAB1, STAT1, STAT2, STOM, SYT17, TAGAP, TAP1, TAP2, TCF4, TCN2, TDRD7, TESC, TFEC, TLK2, TMEM106A, TMEM123, TMEM176B, TMEM268, TNF, TNFAIP3, TNFSF10, TNFSF13B, TNNT1, TOR1B, TRIM22, TRIM25, TRIM5, UBE2L6, USP18, UTF1, UTY, VMO1, VNN1, VSTM1, XAF1, ZBP1, ZBTB16, ZCCHC2, ZFY

Column: Table_3.xls-CD16inflam_nCM_v_CD14inflam_CM-Unnamed_0
Caption: and adjusted p-value <0.05. All genes differentially expressed meeting significance thresholds are displayed in **Supplementary Table 3**  Click here for additional data file
Genes (982): ABCC3, ABHD10, ABHD11, ABHD3, ABI3, ACAA1, ACADS, ACOT9, ACP2, ACP5, ACSL5, ACTN1, ACTR1A, ACTR3, ADA, ADGRE2, ADGRE5, ADK, ADPRS, AFMID, AGA, AGPAT3, AGPAT5, AHCY, AHSA1, AIF1, AIG1, AIM2, AIMP2, ALDH16A1, ALDH1A1, ALG8, ALOX5AP, AMDHD2, ANAPC10, ANG, ANKRD22, ANKRD28, ANPEP, ANXA5, AP1M1, AP2A1, APH1B, APOBEC3A, APOBEC3B, APOBEC3C, APOBEC3G, APOL2, APOL3, ARAP2, ARHGAP1, ARHGEF3, ARL1, ARL6IP6, ARMCX6, ARMH1, ARPC1A, ARPC2, ARRB1, ARRDC2, ARSA, ARV1, ASF1A, ASGR2, ASPH, ASPHD2, ATG3, ATP13A2, ATP1B1, B4GALT4, B4GALT7, BAK1, BATF3, BAX, BBC3, BCL2A1, BID, BIN2, BIRC3, BMS1, BORCS8, BPGM, BTBD10, BTK, BUB3, C11orf21, C12orf43, C1QA, C1orf162, C1orf174, C1orf54, C2, C3AR1, C3orf38, C5AR2, C6orf47, C9orf78, CA2, CACUL1, CACYBP, CALHM6, CALM2, CALM3, CALR, CAMK1, CAMK1D, CAP1, CAPZB, CASP1, CASP3, CASP5, CASP7, CASP8AP2, CATSPER1, CBFB, CCDC137, CCDC144A, CCDC149, CCDC57, CCDC88C, CCDC90B, CCL4L2, CCM2, CCR2, CCR5, CCSAP, CCT3, CCT5, CD14, CD163, CD180, CD244, CD2BP2, CD300A, CD300C, CD300E, CD300LF, CD38, CD40, CD47, CD48, CD52, CD68, CD74, CD79B, CD81, CD93, CD99, CDC42EP2, CDC42EP4, CDH23, CDIP1, CDK2AP2, CDK4, CDK6, CDKN1A, CDKN1C, CEBPB, CEP15, CERK, CES1, CETN2, CHCHD10, CHCHD3, CHKA, CHMP1A, CHRAC1, CHST2, CHST7, CIRBP, CITED4, CKAP2, CKAP4, CKB, CKS1B, CLEC10A, CLEC2B, CLEC4D, CLEC4E, CLIC2, CLIP4, CLMN, CLPTM1, CLU, CMKLR1, CMTM6, CNDP2, CNEP1R1, CNIH4, COMMD2, COMMD8, COPS3, COQ9, CORO1B, COTL1, COX20, CPT2, CR1, CREB5, CREBL2, CRISPLD2, CRTC3, CRYL1, CSF1R, CSF3R, CSK, CST3, CSTB, CTSC, CTSL, CUEDC1, CX3CR1, CXCL16, CXCL8, CXXC5, CYCS, CYFIP2, CYP1B1, CYP20A1, CYP4V2, CYRIA, CYTH4, CYTIP, DAB2, DBF4, DCAF13, DCAF6, DCPS, DCTN1, DCTPP1, DDAH2, DDB2, DEDD2, DEMA1, DERL1, DIMT1, DMAC2L, DNAJB4, DNASE2, DNMT3A, DNPH1, DOCK10, DOK2, DPH6, DRAP1, DSTN, DTD1, DTNBP1, DTWD1, DTYMK, DUSP11, DUSP5, DUSP7, DYNC1LI1, DYRK2, DYSF, EAF1, EAF2, EBNA1BP2, EEF1E1, EEFSEC, EFL1, EGLN1, EHBP1L1, EIF2B3, ELMO2, EMB, EMG1, EML4, EMP3, ENDOD1, ENHO, ENOSF1, ENOX2, EPB41L2, EPB41L3, EPS8, EREG, ESF1, ESRRA, ESYT1, EVL, EXOC3L1, EXOSC8, EXOSC9, EZR, F13A1, F5, FAF1, FAM110A, FAM162A, FAM32A, FAM89B, FASTKD4, FBP1, FBXL12, FBXO28, FBXO45, FCAR, FCER1G, FCGR2B, FCGR3A, FERRY3, FFAR2, FGD2, FH, FKBP1A, FKBP4, FLT3LG, FMNL2, FNIP2, FOLR2, FOLR3, FOXK1, FTH1, FTL, FUCA1, FZD1, GALE, GALNT3, GART, GBP1, GBP4, GCH1, GCLC, GCNT1, GDI2, GIMAP2, GIMAP6, GLA, GLO1, GMPPB, GMPR, GMPS, GNAI3, GNGT2, GNL2, GOLT1B, GPBAR1, GPN3, GPR137B, GPR155, GPR35, GPR65, GRWD1, GSKIP, GSPT1, GUSB, GXYLT1, H2AC6, H2AZ1, HACL1, HACL2, HAGH, HARS2, HAX1, HBEGF, HCCS, HCK, HDAC3, HEG1, HENMT1, HES4, HIGD1A, HIRIP3, HLX, HMGB2, HMGCL, HMOX1, HOMER3, HOOK2, HPRT1, HSBP1, HSP90AA1, HSP90AB1, HSPA8, HSPB1, HSPBP1, HSPD1, HSPE1, HSPH1, HYAL2, ICA1L, ICAM2, ICAM4, IDH1, IDH2, IDH3A, IER3, IER5, IFI30, IFI35, IFIT1, IFIT2, IFIT3, IFITM1, IFITM2, IFITM3, IFNAR2, IFRD2, IFT57, IKZF1, IL12RB1, IL2RG, IL3RA, IL4I1, IMP4, IMPDH2, ING2, ING4, INO80C, INPP5F, INSIG1, IQCB1, IRAG1, IRS2, ISG20, ISOC2, ITFG2, ITGA4, ITGA5, ITGAL, ITGAX, ITGB7, ITPR1, IVNS1ABP, JADE1, JPT1, KBTBD11, KCTD6, KDM1B, KHNYN, KIAA1958, KIF20B, KLF11, KLF2, KLF3, KLHL28, KMO, KNSTRN, KRAS, KYNU, L1TD1, LACC1, LENG1, LFNG, LILRA1, LILRA2, LILRA5, LILRB1, LILRB2, LIMD1, LIPA, LPAR6, LPCAT3, LRR1, LRRC25, LRRC57, LST1, LTB, LTBP3, LYL1, LYN, LYZ, M6PR, MAD1L1, MADD, MAEA, MAF, MAFB, MAGED2, MAGOHB, MAP2K6, MAP4, MAPKAPK3, MAPRE1, MARCKS, MARCKSL1, MARCO, MBD2, MCEMP1, MCM3, MCOLN1, MCRIP1, MCRIP2, MDH1, MEA1, MED11, MEGF9, MERTK, METRNL, METTL9, MFAP1, MFSD12, MGAT4A, MGLL, MGST1, MICAL2, MIMS1, MLH1, MOB1A, MOCS2, MPC1, MPP7, MRM2, MRPL13, MRPL17, MRPL18, MRPL27, MRPL35, MRPL42, MRPL46, MRPL48, MRPS18C, MRPS2, MRPS22, MRPS35, MS4A4A, MS4A7, MSR1, MT1F, MT2A, MTHFD2, MTSS1, MXD3, MYL12B, MYOF, MZT1, NAAA, NABP2, NAGA, NAIP, NAP1L1, NBPF26, NCK1, NDUFA6, NDUFA9, NDUFAF4, NECAP2, NEDD9, NEU1, NEURL1, NFATC1, NFE2, NFU1, NIBAN2, NIP7, NLRC4, NLRP12, NME1, NOL4L, NOTCH4, NPC2, NPL, NR2C2AP, NRG1, NSL1, NSMF, NT5C3A, NTAN1, NUB1, NUDCD1, NUP205, NUP37, NVL, OAS1, OASL, OAZ2, ODC1, ODF2, ODF2L, OGDH, OMA1, ORAI1, ORC3, ORMDL2, OSER1, OSM, P2RX1, PABPC4, PADI4, PAG1, PAICS, PAPSS1, PAPSS2, PARP8, PBXIP1, PCBD1, PCGF5, PCID2, PCK2, PCNA, PDCD5, PDCL3, PDE8A, PDK3, PDK4, PDLIM5, PDZD11, PEA15, PECAM1, PEDS1, PFDN1, PFDN6, PFKL, PGRMC2, PHF19, PHPT1, PHTF2, PIGT, PIK3CG, PILRA, PIP4K2A, PITHD1, PITPNC1, PITPNM1, PKN1, PKNOX1, PLA2G15, PLA2G7, PLAAT4, PLAC8, PLAGL2, PLCB1, PLD4, PLEKHO2, PLIN2, PLRG1, PLXNB2, PMVK, PNO1, PNPLA6, POFUT1, POLR2C, POLR2D, POLR2K, PPAN, PPARGC1B, PPCDC, PPIH, PPIL3, PPM1F, PPM1L, PPP1CA, PPP1R14B, PPP3CC, PRADC1, PRDM1, PRDX4, PRELID1, PRPF19, PRR11, PRR5, PSAP, PSMA4, PSMA5, PSMB9, PSMC2, PSMC3, PSMC4, PSMD14, PSMD9, PSME2, PSTPIP1, PTCH2, PTGER4, PTGES3, PTGIR, PTP4A2, PTP4A3, PTPN18, PTPN6, PTPN9, PTPRC, PTPRJ, PTPRO, PTRH1, PUF60, PUS3, PXMP4, QDPR, QPCT, QRSL1, QTRT1, RAB10, RAB11FIP4, RAB24, RAB27A, RAB39A, RAB8A, RABEP1, RABGGTA, RABIF, RABL2B, RALB, RAP1B, RAP2A, RAP2C, RARA, RASA1, RASAL3, RASGEF1B, RASGRP2, RASSF5, RBBP7, RBBP8, RBFA, RBM15B, RBX1, RCC1L, REXO2, RFC2, RFK, RFTN1, RGCC, RGL1, RGS12, RGS19, RHOC, RHOF, RHOG, RIN1, RIPK3, RMC1, RNASE2, RNASEL, RNASET2, RNF141, RNF149, RNF24, RNF5, RPA3, RPF1, RPP25, RPS19, RPS27L, RRAS, RSAD2, RSRC1, RTCB, RTL8A, RTP4, RUNDC1, RUNX3, RUVBL1, RYBP, RYR1, S100A11, S100A12, S100A8, S100A9, S1PR3, S1PR4, SAMD4A, SAMD9, SASH1, SAT1, SAXO6, SCIMP, SCML1, SCO1, SCOC, SCRN1, SDSL, SEC14L1, SECTM1, SELL, SELPLG, SEPHS1, SERPINA1, SESN1, SETBP1, SFMBT2, SGPL1, SGPP1, SH2B2, SH2B3, SH2D3C, SIDT2, SIGLEC10, SIKE1, SIRT2, SKA2, SKIL, SLAMF7, SLC1A5, SLC25A16, SLC25A19, SLC25A25, SLC25A5, SLC29A1, SLC2A3, SLC2A6, SLC31A2, SLC35A3, SLC35A5, SLC35F5, SLC35F6, SLC39A1, SLC40A1, SLC44A2, SLC46A3, SLC66A3, SLC7A7, SLU7, SMARCD3, SMC2, SNAP23, SNAPC2, SNAPC3, SNN, SNRK, SNX11, SNX18, SNX20, SNX24, SNX5, SNX9, SOCS3, SOD1, SORBS3, SP140L, SPATA6, SPI1, SPN, SPRED1, SPRING1, SPRYD3, SQLE, SRBD1, SRC, SRD5A3, SRI, SRPRB, SSBP4, SSNA1, ST13, ST3GAL4, ST6GAL1, ST8SIA4, STIP1, STK10, STK40, STOM, STX11, SUCLA2, SUMF2, SVIL, SWAP70, SYNGR1, SYNGR2, SYTL1, TACO1, TADA3, TAGLN, TATDN3, TBC1D1, TBC1D10A, TBC1D10C, TBC1D8, TBCD, TBXAS1, TCF7L2, TCN2, TCP1, TCTA, TELO2, TFIP11, THBS1, THOC5, TIGAR, TIMM10B, TIMP1, TLR1, TMC6, TMCC1, TMEM102, TMEM134, TMEM140, TMEM141, TMEM150B, TMEM175, TMEM216, TMEM222, TMEM71, TMX2, TNF, TNFRSF14, TNFRSF1B, TNFRSF8, TNFSF10, TOMM40, TPCN1, TPM1, TPMT, TPPP3, TRADD, TRANK1, TRAPPC12, TRAPPC2B, TRAPPC4, TREM1, TRIM11, TRIM69, TRMT61A, TRPV2, TSG101, TSPAN14, TSTD1, TTYH3, TUBA1B, TUBB, TXN2, TXNDC9, TXNIP, UBAC1, UBALD1, UBASH3B, UBB, UBE2D4, UBE2E2, UBE2N, UBLCP1, UCHL3, UCKL1, UCP2, UHMK1, ULK2, UMAD1, UNC119, UQCC2, UQCRC2, USP39, UTP3, UTP6, UTRN, VAMP5, VAPB, VASH1, VASP, VCAN, VCF2, VEGFA, VMA22, VNN2, VOPP1, VPS35, VRK1, VSIG4, WARS1, WASF2, WASHC3, WDR1, WDR46, WDR48, WDR77, WIPI1, XYLT1, YBX1, YEATS4, YIF1A, YPEL2, YWHAH, ZBED11, ZBTB4, ZC2HC1A, ZDHHC1, ZDHHC18, ZFAND6, ZFR, ZFYVE21, ZHX1, ZMAT5, ZNF217, ZNF430, ZNF593, ZNF688, ZNF703, ZNF706, ZNF766, ZNHIT3, ZPR1

Column: Table_3.xls-CD14inflam_CM_v_CD14_CM-Unnamed_0
Caption: and adjusted p-value <0.05. All genes differentially expressed meeting significance thresholds are displayed in **Supplementary Table 3**  Click here for additional data file
Genes (172): A1BG, ADAR, APOBEC3A, APOL6, AREG, ARL4A, ARL5B, ATP13A1, BCL2A1, BLVRA, BST2, CCL3, CCL3L1, CCL4, CCL4L2, CCR1, CD2AP, CD69, CLU, CMPK2, CMTR1, CPM, CTSL, CUL1, CXCL2, CXCR4, DDX60, DDX60L, DHX58, DTX3L, DUSP2, EIF2AK2, EIF3L, EIF4B, EPHB2, EPSTI1, EREG, ETV7, FAM8A1, FBXO6, FCGR3A, FFAR2, FKBP5, FMN1, GADD45B, GBP1, GBP2, GBP3, GBP4, GBP5, GCH1, GMPR, GPATCH11, H1-0, H1-2, HELZ2, HERC5, HERC6, HSH2D, IER3, IFI27, IFI35, IFI44, IFI44L, IFI6, IFIH1, IFIT1, IFIT2, IFIT3, IFIT5, IFITM1, IFITM2, IFITM3, IL1B, IL1R2, IL1RN, IRF7, IRS2, ISG15, ISG20, ITGB7, JDP2, JUP, KIAA1958, KLF9, KLHDC7B, LAP3, LGALS3BP, LGALS9, LMNB1, LY6E, MARCKS, MS4A4A, MT2A, MX1, MX2, NCOA7, NEXN, NFKBIA, NFKBID, NFKBIZ, NT5C3A, NTNG2, OAS1, OAS2, OAS3, OASL, OTUD1, PARP12, PARP14, PARP9, PER1, PHC2, PIM3, PLAC8, PLEKHG2, PLSCR1, PML, PNPT1, PPM1K, RABGAP1L, RAE1, RIGI, RNASE2, RNF213, RSAD2, SAMD4A, SAMD9, SAMD9L, SAMSN1, SAP30, SERPING1, SHFL, SIGLEC1, SLFN5, SOD2, SP110, SP140, SPATS2L, ST3GAL5, STAT1, STAT2, TAP1, TAP2, TCN2, TDRD7, TENT4A, TENT5A, THBS1, TLR7, TMEM123, TMEM176A, TMEM176B, TNF, TNFSF10, TNFSF13B, TNNT1, TOR1B, TRIM14, TRIM22, TRIM5, TRIM69, TSC22D3, TYMP, UBE2L6, USP18, WARS1, XAF1, ZBP1, ZBTB10, ZBTB16, ZCCHC2
